Paper: PMC11302036
Gene lists read by software from the paper's tables and supplementary files (Rummagene). Names were converted to human gene symbols, whatever the organism studied; row order is not kept.

Column: spectrum.00311-24-s0001.docx-0-Gene
Genes (5): ARPC3 CLCN3 FOXO4 TRAF1 TRAF2
